Paper: PMC5537640
Gene lists read by software from the paper's tables and supplementary files (Rummagene). Names were converted to human gene symbols, whatever the organism studied; row order is not kept.

Column: tp2017115a.nxml--GENE
Caption: (DPYD, P=1.20 × 10−6). The most significant genes (P<5 × 10−4) are listed in **Table 1**  Results of the gene-based analysis using MAGMAPKP4DPYDGRAMD1BSTX8BMP2TRAF3IP1ZP3PINX1GTF3C4DNAH1YKT6CCSER1LRRC59TMEM71BAP1AQRFGFR1
Genes (17): DPYD BMP2 LRRC59 GRAMD1B STX8 DNAH1 TMEM71 YKT6 FGFR1 ZP3 BAP1 AQR GTF3C4 IFT54 PINX1 PKP4 CCSER1
